Paper: PMC7310616
Gene lists read by software from the paper's tables and supplementary files (Rummagene). Names were converted to human gene symbols, whatever the organism studied; row order is not kept.

Column: nihpp-2020.06.16.155267.nxml--Cluster_A
Caption: differentially expressed Transcriptogram bands identified in Fig. 3. We find 3 major covariant clusters. **Table 1**  List of genes in each covariant cluster (Fig. 4). Cluster A mostly relates to energy metabolism, Cluster B is enriched with genes related to cytokine production, and Cluster C involves genes related to cell response to stimuli, including cytokinesTRIB1TRIM21TTBK2UBDUGCGUGT2B15UNC13BUSP18USP25USP9XZBTB32ZYG11A
Genes (26): BNIP3L, HYAL3, KL, NDUFB2, CFD, BNIP3, ABCC3, ATP5IF1, NDUFA2, NFIA, COX7A2L, AKR1C3, PNPLA4, PAQR6, ASB9, CFTR, NEBL, CYP2B6, ATP6V0A1, KCND1, DEFB1, AKR7A2, NDUFB8, ETFB, CAT, CPE

Column: nihpp-2020.06.16.155267.nxml--ClusterB
Genes (15): TFF1, TIMP1, SPA17, RAB5B, SVIP, TLE2, SCNN1A, THRA, UGT1A8, TGFB1, UQCRC1, RAB13, ROPN1, S100A9, RDH5

Column: nihpp-2020.06.16.155267.nxml--ClusterC
Genes (28): ESR1, CCL4, IRF8, CRYAA, EGR1, CTRC, CCL3, HSD11B2, BMP6, CCL17, GDF6, ELN, B3GAT1, ARNT2, ERRFI1, CD1A, CACHD1, HNF4G, INHA, FOS, GPR132, DNER, CYP17A1, DUSP7, CCR10, CXCR3, EGR3, FFAR2

Column: nihpp-2020.06.16.155267.nxml--Unnamed_3
Genes (24): KCNV2, NR0B1, SRGN, NUMBL, TNFRSF1B, NPR1, ZNF14, KCNAB3, SERPINE1, TWIST1, JUNB, KCNF1, KISS1, KCNQ5, OR1S2, LBP, OR2A7, SIRPB1, THPO, OR52K2, SPN, TMOD4, LOX, SLC18A3

Column: nihpp-2020.06.16.155267.nxml--Unnamed_4
Genes (28): DUSP1, CCL2, CNN1, BANP, CXCL5, DHRS9, CHUK, CDK8, BRIP1, DLL1, CCL5, AR, CCN1, ADAMTS3, DUSP10, DUSP2, CNTN6, CER1, DUSP4, CCR7, BCL3, ATF3, DUSP16, CCR1, AZIN1, BACH2, AHR, AXL

Column: nihpp-2020.06.16.155267.nxml--Unnamed_5
Genes (24): HLA-C, GNGT2, HSD11B1, DUSP5, JUN, IL18RAP, FNDC5, KCNA3, CXCL8, GATA3, HTR3B, HLX, HLA-B, IL18R1, FOSL1, IFIT5, HSD17B6, HERC6, IL1B, IRAK2, HLA-A, ID3, INHBA, EIF2AK3

Column: nihpp-2020.06.16.155267.nxml--Unnamed_6
Genes (28): NID2, POP1, PML, PELI1, NFKB1, MAP3K1, MT1G, NFKBIA, LTB, NR1D2, NMI, PLEKHM2, POU2F2, MAP4K3, NR1D1, PPP1R15A, NTNG2, MED13, PELI2, NLRC5, NEXN, MAP3K8, KLHL20, KRT14, PPIF, MAN1A1, KCNQ4, MT1H

Column: nihpp-2020.06.16.155267.nxml--Unnamed_7
Genes (28): SERTAD1, RGS20, TICAM1, SMAD7, STAG1, THRB, SAMD9L, SH2D1A, RORA, PRTN3, TNFSF15, TNFSF9, TNFSF13B, TRAF2, REL, STON2, PTPRR, TLE4, RIPK2, TLR1, SMURF2, TNFAIP3, PPP4R4, SAMD9, SIRT1, TRAF1, TNF, SYT1

Column: nihpp-2020.06.16.155267.nxml--Unnamed_8
Genes (12): TTBK2, TRIB1, UGT2B15, USP9X, USP18, UGCG, UNC13B, ZYG11A, ZBTB32, USP25, TRIM21, UBD
